Paper: PMC4476649
Gene lists read by software from the paper's tables and supplementary files (Rummagene). Names were converted to human gene symbols, whatever the organism studied; row order is not kept.

Column: v1.xml-Table_1-Human_gene
Genes (7): DPP4, NT5E, ENTPD2, ADK, ENTPD3, ADA, ENTPD1

Column: v1.xml-Table_1-alias
Genes (5): NT5E, ENTPD3, DPP4, ENTPD1, ENTPD2
